Source: Rummagene, which extracts columns of genes from supplementary tables. Genes are given as human symbols even where the study used another organism, and not in the table's order.

Genes (34): CRTAC1 COL6A3 HSPG2 APOD CDH6 GKN1 DPP4 CDH13 MCAM MRC2 SERPINB1 ADAMTSL4 SBSN ADIPOQ EXTL2 SCGB1A1 QSOX1 AOC3 LUM CNN2 ANTXR1 CTSF FBLN1 APOC2 NEGR1 BLVRB MERTK TNXB PI16 IHH IL1RAP LYVE1 HLA-A AMY2A
Column: Table1.docx-0-Gene_Name

Paper: PMC13668541
